Source: Rummagene, which extracts columns of genes from supplementary tables. Genes are given as human symbols even where the study used another organism, and not in the table's order.

Genes (9): SMG8, PCNP, MARCKS, PTMS, PTMA, CD63, MARCKSL1, H1-2, PSAP
Column: main.nxml--Gene_symbol
Caption: these, only myristoylated alanine-rich C kinase substrate (MARCKS) contained a binding site for miR-143 (**Table 1**)  List of downregulated proteins according to proteome analysisPTMAPTMSMARCKSIGKV4-1MARCKSL1PSAPPCNPHIST1H1CCD63SMG8

Paper: PMC10783569
